Paper: PMC5242207
Gene lists read by software from the paper's tables and supplementary files (Rummagene). Names were converted to human gene symbols, whatever the organism studied; row order is not kept.

Column: fsoa-02-142.nxml-Table_1-Gene
Caption: Bioline, SYBR Green I (10,000×- dilution; Cambrex Bioscience) and 0.3 μM validated ovine-specific primers (**Table 1**)  Validated ovine primers used for reverse transcription PCR analysesCOL1A1COL2A1COL10A1ACANADAMTS4ADAMTS5TGFB1TGFBR1SOX9HSPG2COMPALPLMEF2CBGLAPDCNBGNMMP2MMP3MMP13TIMP1TIMP3
Genes (21): ACAN, ADAMTS4, ADAMTS5, ALPL, BGLAP, BGN, COL10A1, COL1A1, COL2A1, COMP, DCN, HSPG2, MEF2C, MMP13, MMP2, MMP3, SOX9, TGFB1, TGFBR1, TIMP1, TIMP3
